Source: Rummagene, which extracts columns of genes from supplementary tables. Genes are given as human symbols even where the study used another organism, and not in the table's order.

Genes (34): ANKK1 ANKRD11 APP ARHGAP6 ARHGEF7 ARID3B ATP11A CFAP74 CNTNAP5 COL4A2 CPLX3 CTBP1 DPH1 EPHA4 FLNA FOXF2 FOXQ1 GABRD GLI2 PAFAH1B1 PCDH17 PCDH8 PIGG PRKCZ RANBP1 SEMA7A SIN3A SKI SOX1 STRA6 TMEM52 TUBB2A UFD1 ZIC5
Column: JUM-44-637.nxml-Table_1-CNV

Genes (20): AHI1 ARID1A ARID1B ARX COL4A1 COL4A2 EPG5 FGFR2 KIF7 L1CAM OFD1 PEX1 RPGRIP1L SMARCE1 TMEM67 TUBA1A TUBB TUBB2B TUBB3 ZEB2
Column: JUM-44-637.nxml-Table_2-Gene

Paper: PMC11892088
